Paper: PMC6497386
Source: Rummagene, which extracts columns of genes from supplementary tables. Genes are given as human symbols even where the study used another organism, and not in the table's order.

Column: v1.xml-Table_2-Antibody_target
Genes (7): CPS1 CYP2E1 DPP4 FAH SLC1A2 SOX9 YAP1
